Gene lists read by software from the paper's tables and supplementary files (Rummagene). Names were converted to human gene symbols, whatever the organism studied; row order is not kept.

Genes (11): MUSTN1, LIPE, AKT2, CD59, ZNF638, BCL6, FOS, METTL9, CCL2, G6PD, LMNA
Column: 41598_2021_90148_MOESM2_ESM.xlsx-qPCR_Validation-Unnamed_1
Caption: genes that validated the directionality of gene expression obtained from RNA-seq (See Supplementary File **S2**)  Supplementary Information 2

Genes (10): AKT2, BCL6, CCL2, CD59, LIPE, METTL9, ZNF638, FOS, LMNA, MUSTN1
Column: 41598_2021_90148_MOESM2_ESM.xlsx-qPCR_Validation-Unnamed_8; 41598_2021_90148_MOESM2_ESM.xlsx-qPCR_Validation-Unnamed_18
Caption: genes that validated the directionality of gene expression obtained from RNA-seq (See Supplementary File **S2**)  Supplementary Information 2

Genes (7): AKT1, HNF4A, MAPK14, ESR1, MAPK3, FOXA2, PPARGC1A
Column: 41598_2021_Article_90148.nxml--Name
Caption: of each node in this minimal network. Top 7 nodes are presented in Table **5**  Ranking of nodes in minimal network based on their topological propertiesESR1MAPK3MAPK14PPARGC1AAKT1HNF4AFOXA2

Paper: PMC8137704
